Source: Rummagene, which extracts columns of genes from supplementary tables. Genes are given as human symbols even where the study used another organism, and not in the table's order.

Genes (12): CDIN1, PITPNC1, PTX3, FERMT1, ZNF763, FSTL4, VEPH1, TENM3, ZNF700, PBX1, PSMD12, CCNL1
Column: 41380_2020_898_MOESM2_ESM.xlsx-S2a_TopAssociations-Unnamed_14
Caption: Supplementary File S2

Paper: PMC8505236
